Source: Rummagene, which extracts columns of genes from supplementary tables. Genes are given as human symbols even where the study used another organism, and not in the table's order.

Genes (2109): AACS AAMP AARS1 ABCA1 ABCC2 ABCF1 ABCF3 ABCG1 ABHD2 ABI3 ABLIM1 ABTB2 ABTB3 ACAD9 ACBD3 ACE ACER2 ACO2 ACSL1 ACTG1 ACTN1 ACTR10 ACTR1B ACTR6 ACVR1C ADA ADAM19 ADAMTS10 ADAMTS14 ADAP1 ADCY1 ADH5 ADI1 ADIPOR1 ADNP ADNP2 ADORA2A ADPRH ADPRS ADRB2 ADSS1 ADSS2 AFG3L2 AGPAT5 AHCTF1 AIRIM AK5 AKAP1 AKAP10 AKR1B1 AKR1C3 AKT2 ALAD ALAS2 ALDOA ALG9 ALKBH1 ALOX5AP ALPK2 AMBRA1 AMFR AMPD2 AMPD3 ANGEL2 ANK3 ANKFY1 ANKHD1 ANKK1 ANKRA2 ANKRD11 ANKRD13C ANKRD17 ANKRD35 ANKRD37 ANKRD55 ANP32A ANXA3 AP3D1 AP3M1 APBA2 APBB1 APBB3 APEX1 APEX2 APOL3 APPL2 AQP1 AQP3 ARAF ARAP2 AREG ARF1 ARF6 ARFGAP3 ARFGEF1 ARFIP2 ARG1 ARHGAP12 ARHGAP4 ARHGEF2 ARHGEF4 ARHGEF7 ARID1A ARID5A ARIH2 ARL2BP ARL3 ARL6 ARL6IP1 ARMCX2 ARMH1 ARPC2 ARRB1 ARRDC2 ARRDC4 ARRDC5 ARSI ASAP1 ASB1 ASB2 ASB6 ASF1A ASTE1 ASXL1 ATAD2B ATAD3C ATG9A ATMIN ATP10B ATP1A1 ATP1A4 ATP1B1 ATP2B1 ATP6V1E1 ATP8A2 ATXN2L AUTS2 AXIN1 B3GALT1 B3GALT6 B4GALT1 B4GALT4 B4GALT7 BAALC BACH2 BAHD1 BAIAP3 BAMBI BASP1 BAZ2A BBC3 BBS2 BCAM BCAS1 BCAS4 BCCIP BCDIN3D BCL10 BCL2L11 BCL3 BCL6 BCOR BDH2 BEST4 BET1 BEX1 BEX2 BEX4 BHLHE40 BIRC3 BLMH BLOC1S2 BMERB1 BMI1 BMP3 BMP8B BNIP3L BOK BPI BPTF BRD8 BRD9 BRI3 BSDC1 BTAF1 BTBD10 BTBD18 BTBD6 BTF3 BTF3L4 BTG1 BTLA BUD13 BYSL C11orf21 C11orf24 C11orf58 C14orf119 C18orf21 C19orf53 C19orf73 C1QTNF12 C1orf162 C1orf216 C1orf35 C1orf54 C4BPB C8orf33 C9orf78 CA2 CABIN1 CABLES1 CACNA1I CACNA2D2 CADM1 CALHM6 CALM1 CALML6 CAMK1D CAMK2N1 CAMLG CAMP CAND2 CAP1 CAPN7 CAPS CARD6 CASC3 CASKIN1 CASP3 CASP9 CAVIN3 CCDC102A CCDC28A CCDC39 CCDC43 CCDC47 CCDC71 CCDC88A CCDC97 CCL20 CCL4 CCL5 CCL7 CCM2 CCND2 CCNI CCNT1 CCNY CCNYL1 CCPG1 CCR10 CCR2 CCR5 CCR7 CCR9 CCRL2 CCT2 CCT3 CCT4 CD101 CD2 CD200 CD274 CD28 CD300A CD38 CD40LG CD48 CD59 CD6 CD7 CD81 CD83 CD86 CDC34 CDC37L1 CDC42EP3 CDC42EP5 CDH24 CDKL5 CDKN1A CDKN2C CDR2 CDYL2 CEACAM6 CEACAM8 CEBPB CEBPG CEMIP2 CEMP1 CENPP CEP68 CEP72 CES2 CFP CGGBP1 CHADL CHAT CHCHD2 CHD1 CHD2 CHD7 CHDH CHERP CHI3L2 CHKA CHMP1B CHMP4B CHMP7 CHN1 CHN2 CHPF2 CHST14 CHSY1 CHURC1 CIAO2B CIB1 CISH CKAP2 CKAP4 CLC CLCN4 CLEC18B CLEC2B CLEC2D CLIP4 CLK2 CLK4 CLN3 CLTA CLTC CMPK1 CMTM5 CMTM6 CMTM8 CNBD1 CNDP1 CNFN CNNM3 CNNM4 CNOT6L CNOT7 CNOT8 CNPY4 CNTLN COCH COL18A1 COL1A1 COL5A1 COL6A2 COL9A1 COMMD2 COMMD7 COMP COP1 COPS8 COQ6 COX6A2 COXFA4L3 CPAMD8 CPLX2 CPNE3 CPNE5 CPSF2 CPT2 CPVL CREBZF CREG2 CRELD1 CREM CRK CRLF3 CRTC1 CRTC2 CRTC3 CRY1 CSE1L CSNK1A1 CSNK1D CSNK2A2 CSRNP1 CST7 CSTF1 CSTF2 CSTF2T CTAG1A CTDP1 CTHRC1 CTNNAL1 CTR9 CTRL CTSF CTSG CTSS CTU2 CUL1 CUL4A CUL9 CUTC CXCL16 CXCR3 CXCR5 CXCR6 CXXC1 CXorf65 CYB5A CYB5B CYB5R3 CYP11B1 CYREN CYSLTR1 CYTH1 CYTH2 CYTH4 DAAM1 DACT1 DACT2 DAZAP1 DAZAP2 DBH DBNDD2 DCAF11 DCAF12 DCAF5 DCHS1 DCP1A DCTD DCTN6 DDAH1 DDB2 DDI2 DDOST DDR1 DDX1 DDX21 DDX23 DDX24 DDX27 DDX28 DDX47 DDX50 DDX54 DEF6 DEFA3 DEFA4 DENND2C DENND3 DENND4A DENND5A DENR DEPDC5 DEPDC7 DEXI DGCR2 DGKD DHCR7 DHRS3 DHX15 DHX32 DHX36 DHX37 DHX38 DHX9 DIS3 DIS3L2 DKC1 DLD DLGAP3 DLL1 DMAP1 DNAJA2 DNAJA3 DNAJB1 DNAJB12 DNAJB5 DNAJC18 DNAJC6 DNAJC8 DND1 DNPEP DNTTIP1 DOK5 DPEP2 DPH2 DPM1 DPP4 DPPA3 DPYSL3 DSC1 DSE DTNB DTNBP1 DTX1 DTX3 DUSP11 DUSP16 DUSP2 DUSP5 DUSP8 DYNC1H1 DYNC1LI2 DYNLT3 DYRK4 E2F2 E2F3 E2F4 EAPP EARS2 EBNA1BP2 EBPL EDA EDAR EEF1AKMT2 EEF1D EEF2 EFCAB10 EFHC2 EFHD2 EFR3A EFTUD2 EGFL8 EGLN2 EHD4 EI24 EID3 EIF2B5 EIF3D EIF3F EIF3G EIF3J EIF4A1 EIF4G2 ELAC2 ELANE ELAVL1 ELK3 ELL ELMO2 EMD EMG1 EMILIN2 EML4 EMP1 ENC1 ENO2 ENPP2 ENTPD1 ENTR1 EOLA2 EOMES EP400 EPB41L2 EPB41L3 EPB41L4A EPCAM EPHB4 EPN2 EPOP EPOR EPPK1 EPS8 ERC2 ERCC3 ERCC5 EREG ERLIN1 ERMN ESCO1 ESRP1 ETFA ETFDH ETS1 ETS2 ETV3 EVC EVC2 EXOC1 EXOSC10 EXPH5 F5 F8A1 FAH FAM107B FAM110A FAM153A FAM168B FAM169A FAM171A1 FAM174A FAM184A FAM193B FAM241A FAM32A FAM3C FAM89A FANK1 FARSB FASLG FBLN7 FBRSL1 FBXL3 FBXO11 FBXO21 FBXO31 FBXO33 FBXW2 FBXW4 FCER1A FCRLB FEM1A FEN1 FEZF2 FGF3 FGF9 FGFBP2 FGFBP3 FGFRL1 FHIP1B FHIP2A FHIP2B FHIT FICD FKBP5 FKRP FMNL1 FN3KRP FNBP4 FNIP2 FOS FOSL2 FOXJ2 FOXJ3 FOXK1 FOXK2 FOXN3 FOXO1 FOXQ1 FRAT2 FTHL17 FUBP3 FURIN FUS FUT5 FYCO1 FYN FYRD1 FYTTD1 FZD6 FZD8 GABARAPL1 GADD45A GALNT12 GALR3 GAMT GAPVD1 GAR1 GBF1 GCA GCDH GCOM1 GEMIN4 GET1 GFI1 GFOD1 GGA1 GGA3 GGT6 GIMAP1 GIMAP5 GIMAP7 GIN1 GJB6 GKAP1 GLCCI1 GLI4 GLIPR1 GLOD4 GLTP GLUD2 GMCL1 GMEB1 GMEB2 GMIP GNA15 GNAI1 GNAQ GNAS GNL1 GNL3 GNPDA1 GOLGA1 GOLGA6L1 GOLGA7 GOLGA8A GOLGB1 GOLIM4 GPA33 GPATCH3 GPATCH4 GPN1 GPR132 GPR150 GPR153 GPR157 GPR160 GPRASP1 GPRIN3 GPX1 GPX7 GRAMD1A GRAMD2B GRAP GRAP2 GRB10 GRB2 GRIN2C GRIN2D GRK5 GRK6 GRPEL2 GSK3A GSTM2 GSTM3 GTF2E1 GTF2F1 GTF2IRD2 GTF3C1 GTF3C5 GTPBP1 GTPBP10 GTPBP4 GTPBP6 GTSF1 GUK1 GZMA GZMK GZMM H2AX H3-3B H3C11 H3C15 HARS2 HAUS3 HBA2 HBB HBD HCN2 HCN4 HDAC7 HDAC9 HDGFL3 HEBP1 HECA HEG1 HERC1 HES1 HES4 HES7 HGD HIC2 HIF1A HINFP HIP1R HIPK1 HIPK2 HIPK3 HIRA HJURP HK2 HLA-B HLA-E HLF HMCN1 HMG20A HNRNPC HNRNPH2 HNRNPH3 HNRNPM HNRNPUL1 HOOK1 HOOK2 HOXA3 HPGDS HPS4 HPSE2 HS2ST1 HSBP1 HSBP1L1 HSD17B11 HSPA1A HSPA8 HTATSF1 HTT HYI IARS1 IDI1 IDI2 IFI44 IFI44L IFIH1 IFITM5 IFNAR1 IFNGR1 IFT57 IGF1R IGF2R IGLL1 IGSF22 IK IKZF2 IL10RB IL18RAP IL1R2 IL21R IL27RA IL2RB IL4I1 IL4R IL7 ILF3 ILRUN IMMT IMP4 IMPACT INO80 INPP5A INPP5K INSIG2 INTS5 INTS6 IPO4 IPO9 IPPK IQCN IRAK1 IRF1 IRF2BP1 IRF2BP2 ITGAE ITGAV ITK ITPR3 ITPRIP IVNS1ABP JAK1 JAM3 JMJD6 JMJD7 JUN JUNB JUND KAT2A KAT5 KBTBD11 KBTBD2 KCNG3 KCNH5 KCNQ1 KCNS3 KCTD10 KCTD2 KCTD20 KCTD3 KCTD5 KCTD8 KDELR2 KDM1A KDM2B KDM3A KDM5B KDM5C KDM6B KEAP1 KHNYN KIF14 KIF19 KIF21A KIF21B KIF22 KIF2A KIFAP3 KIT KLC3 KLF10 KLF16 KLF3 KLF5 KLF9 KLHDC10 KLHDC2 KLHDC7B KLHDC9 KLHL20 KLHL24 KLHL25 KLHL26 KLHL34 KLHL36 KLHL5 KLRB1 KLRG1 KNTC1 KPNA6 KRAS KRR1 KRT10 KRT2 KRT72 KRTAP4-1 KRTAP5-8 KTN1 LAGE3 LAIR1 LAMP1 LAMP3 LAPTM4A LAPTM4B LARS2 LAS1L LAYN LCE5A LCN2 LDHA LEMD2 LEO1 LEPROTL1 LGMN LHFPL3 LIG1 LIMD2 LIMS2 LIMS3 LINGO1 LMAN1 LMAN2 LMBR1L LMCD1 LMO7 LONP1 LONP2 LONRF1 LOXL1 LPAR6 LRIG1 LRIG3 LRPAP1 LRRC70 LRRFIP1 LRRN3 LRWD1 LSM14B LSR LTA4H LTAP1 LTB LTBP3 LTF LUC7L2 LYN LYPD3 LYSMD1 LYSMD2 LYSMD3 LZTFL1 LZTS1 MAB21L2 MACIR MACO1 MADD MAEA MAF MAFF MAFG MAFK MAGI1 MAN1A1 MAN1C1 MAN2A1 MAN2B1 MAN2C1 MANBA MANF MAP1LC3C MAP2K1 MAP2K3 MAP3K5 MAP3K8 MAP4K4 MAP7D1 MAP9 MAPK14 MAPK7 MAPK8 MAPK8IP2 MAPKAPK2 MARCKSL1 MARF1 MAST4 MAT2A MAT2B MATK MAX MCL1 MCM6 MCM7 MCOLN2 MCTP2 MDC1 ME3 MECP2 MED1 MED10 MED12 MED13L MED23 MED28 MED29 MED31 MED4 MEPCE MESD METRNL METTL1 METTL6 METTL9 MEX3B MFAP1 MFHAS1 MFN2 MFNG MGAT1 MGRN1 MID2 MLF2 MLYCD MMAB MMD MMP9 MOAP1 MOCOS MON2 MORC2 MOV10 MPO MPP1 MPP2 MPP7 MR1 MRFAP1 MRFAP1L1 MRGPRF MRPL14 MRPL16 MRPL22 MRPL38 MRPL46 MRPL9 MRPS18A MRPS18B MRPS25 MRPS9 MRS2 MRTFA MRTO4 MSC MSL3 MSRB2 MTF1 MTMR14 MTMR3 MTOR MTR MTREX MUC20 MUC7 MVD MX1 MXI1 MYBBP1A MYH3 MYH8 MYO15B MYO16 MYO1E MYO7A MYPOP N4BP3 NACC2 NAGK NANOG NAP1L2 NARF NAT10 NAT9 NBPF1 NBPF14 NBPF15 NBPF3 NCOA1 NCOA2 NCOA3 NDRG1 NDST2 NDUFS3 NDUFV2 NEFM NEIL1 NELL2 NET1 NEURL4 NEUROG3 NFATC1 NFE2L1 NFE2L2 NFKB1 NFKB2 NFKBIA NFRKB NHSL3 NIBAN2 NINJ2 NKAP NKAPD1 NKX2-8 NKX3-1 NLGN2 NLRP1 NLRP3 NME4 NMNAT3 NOC3L NOG NOL9 NONO NOP16 NOP2 NOP53 NOSIP NOTCH2 NPAT NPC2 NR1H2 NR2C1 NR3C2 NR4A1 NR6A1 NRBP1 NRIP1 NRN1L NSMAF NSUN2 NT5E NUCKS1 NUDC NUDCD1 NUDT21 NUMA1 NUP107 NUP133 NUP214 NUP35 NUP50 NUP54 NUP62 NUP98 NXT1 OAS1 OASL OBSCN OCIAD1 OCIAD2 OCRL ODAD4 ODC1 OGFR OLFM4 OPA1 OPA3 OPTN ORAI1 ORAI2 ORM1 OSBP OSBPL8 OSR2 OTULINL OVGP1 OXNAD1 P2RY10 P2RY8 PACSIN2 PAEP PAFAH1B1 PAFAH2 PAG1 PAIP2 PAK2 PAOX PARM1 PARP10 PARP11 PARP6 PARVG PATL1 PATZ1 PBX4 PBXIP1 PCBP1 PCDH8 PCDHGC4 PCSK5 PCTP PDCD4 PDCD6IP PDE2A PDE4D PDE6B PDE8B PDE9A PDGFB PDK3 PDPK1 PDSS1 PDXDC1 PDZD7 PELI2 PELI3 PER1 PER2 PFAS PFKFB3 PGAP1 PGRMC2 PHACTR4 PHB2 PHF1 PHF10 PHF8 PHLDB2 PHLDB3 PHOX2A PHRF1 PIAS1 PIAS2 PIGB PIGT PIGY PIK3C2B PIK3CD PIK3IP1 PIK3R4 PILRA PIM1 PIM3 PINK1 PIP4P1 PIP4P2 PIP5K1A PISD PITPNC1 PITRM1 PKIG PKN2 PKP2 PLAAT3 PLAC8 PLAG1 PLAUR PLCL1 PLEKHA1 PLEKHA7 PLEKHB2 PLEKHF1 PLEKHG2 PLEKHM1 PLEKHM2 PLEKHO1 PLIN2 PLK3 PLRG1 PLSCR1 PLSCR3 PLXDC1 PLXND1 PMAIP1 PMEPA1 PMM2 PMPCB PNMA1 PNO1 PNPLA4 PNRC2 POF1B POFUT2 POLA2 POLDIP3 POLE3 POLR2B POLR2K POLR3E POLR3F POM121 POMC POMP PON2 POR POU2AF1 POU2F2 POU6F1 PPAN PPFIBP1 PPP1R10 PPP1R16B PPP2CB PPP2R2B PPP2R5C PPP3CA PPRC1 PPWD1 PRAP1 PRKAB1 PRKAR1A PRKAR2A PRKD3 PRMT2 PRMT5 PRMT6 PRNP PRPF31 PRPF4 PRPF40A PRPF6 PRPF8 PRR3 PRR5 PRR7 PRRT3 PSAP PSMB5 PSMC1 PSMC6 PSMD10 PSMD3 PSMD5 PSMD6 PSMD7 PSME1 PSME4 PTAR1 PTCD1 PTGER3 PTGES3 PTHLH PTPRN2 PTPRO PTTG1IP PURA PUS1 PWP1 PWP2 PWWP2B PXN PYGO2 QRICH1 QRSL1 RAB11FIP4 RAB11FIP5 RAB22A RAB30 RAB33A RAB34 RAB35 RAB43 RAB5C RAB7B RAB8B RAB9A RABEP1 RABGGTB RABIF RAD17 RADX RAET1E RAF1 RAI1 RALA RAMP1 RANBP1 RANBP2 RARA RARS1 RASA4 RASGEF1A RASGRP2 RASSF3 RAX2 RB1CC1 RBM12 RBM15B RBM23 RBM26 RBM3 RBM38 RBMX RBP2 RC3H2 RCHY1 RCOR2 REEP3 RELA RELB RELL1 REPIN1 RERE RETREG1 RETREG2 REV1 RFT1 RFTN1 RFX2 RGPD1 RGPD5 RGS10 RGS13 RGS16 RHBDD2 RHEB RHOF RHOG RHOXF1 RIC3 RIC8A RIGI RILPL2 RIN3 RINT1 RIOX2 RIPK1 RIPK2 RIPOR1 RLIM RNASEH2C RNF103 RNF11 RNF114 RNF115 RNF126 RNF130 RNF144B RNF145 RNF146 RNF149 RNF185 RNF20 RNF220 RNF25 RNF40 RNF41 RNF7 RNH1 RNPS1 RPA1 RPAIN RPGR RPIA RPL27A RPP38 RPS3 RPS6KA2 RPS6KB1 RRAGA RRAGC RRAGD RRM1 RRP1 RRP8 RSF1 RSL1D1 RTKN2 RTL6 RTL8A RTN4R RTRAF RUFY1 RUNDC1 RUNX2 RXRB RYBP S1PR5 SACK1F SAFB2 SAMD3 SAMM50 SAMSN1 SAP18 SAR1A SART1 SAT2 SATB1 SBF2 SCML1 SCRN1 SCYL2 SDCBP2 SDHA SDHAF2 SDHB SEC14L2 SEC16A SEC23B SEC62 SECISBP2 SEH1L SELENOT SEMA4C SENP2 SENP3 SERBP1 SERP1 SERPINB1 SERPINB6 SERPINB9 SERPINC1 SESN2 SESN3 SETD1B SETD2 SETD5 SETD6 SETDB1 SETX SF3A1 SF3B1 SF3B2 SFMBT2 SFXN1 SGSH SGTA SH2D1A SH3BP5 SH3BP5L SH3PXD2A SH3TC1 SHC1 SHF SHOC2 SIDT2 SIK1 SIK3 SIN3B SIPA1 SIRT1 SKAP2 SKI SKIL SKP2 SLA SLA2 SLAMF1 SLAMF7 SLBP SLC12A7 SLC16A3 SLC16A5 SLC1A1 SLC22A23 SLC25A28 SLC25A4 SLC25A44 SLC26A11 SLC2A3 SLC30A5 SLC31A2 SLC35A1 SLC36A4 SLC37A1 SLC39A13 SLC39A8 SLC3A1 SLC40A1 SLC41A3 SLC43A2 SLC49A4 SLC5A2 SLC66A2 SLC6A11 SLC7A5 SLC7A6 SLC9A5 SLC9A8 SLCO3A1 SLCO4A1 SLFN11 SLU7 SMAD2 SMAD7 SMARCC2 SMC3 SMCHD1 SMN1 SMNDC1 SMPD1 SMURF2 SNAI3 SNAPC1 SNIP1 SNN SNPH SNRNP200 SNRNP70 SNRPA1 SNRPD3 SNTA1 SNTB1 SNX18 SNX9 SOAT1 SON SORCS3 SOS2 SOX1 SOX3 SPAG4 SPART SPEM2 SPG7 SPHK2 SPINK2 SPINT2 SPOCK2 SPON1 SQSTM1 SRCAP SREBF1 SREBF2 SRI SRP68 SRRD SRRM2 SRRT SS18 SSBP2 SSH3 SSR2 ST3GAL1 ST3GAL5 ST6GALNAC1 STAG2 STAG3 STAP1 STARD3NL STARD4 STARD7 STAT3 STAT4 STAT5A STAT6 STAU1 STING1 STIP1 STK17A STK38 STK38L STMN1 STOM STRADA STRAP STT3A STX17 STX1A SUPT16H SUPT5H SUPV3L1 SURF6 SVIL SYAP1 SYCE2 SYF2 SYT4 SYTL2 SYTL3 TACC1 TACC3 TADA2B TAF1 TAF1A TAF1C TAF1L TAF2 TAF4B TAF6 TAF9B TAFA2 TAFA3 TAMALIN TAP1 TARBP1 TARDBP TARS3 TATDN1 TAX1BP1 TBC1D10B TBC1D13 TBC1D14 TBC1D15 TBC1D20 TBC1D3F TBC1D4 TBCC TBCD TBL1X TBL1Y TBL2 TBX21 TCAP TCEA3 TCEAL1 TCEAL5 TCEAL6 TCEAL8 TCEANC TCERG1 TCERG1L TCF20 TCF7 TCP1 TCTN3 TDG TDRD7 TECR TEDDM1 TENT4B TENT5A TERF2 TES TEX2 TGFB1 TGFBR1 TGFBR2 TGFBR3 TGFBRAP1 TGIF1 TGIF2 TGM1 THAP11 THBS4 THOC3 THOP1 THYN1 TIAM2 TIFA TIGD5 TIMM13 TIMM22 TIMM44 TIMP1 TIPARP TJAP1 TJP2 TLE2 TLE3 TLNRD1 TLR1 TM2D2 TM2D3 TM6SF2 TM7SF2 TMBIM1 TMED1 TMED8 TMEM121 TMEM128 TMEM158 TMEM170B TMEM175 TMEM177 TMEM18 TMEM184B TMEM184C TMEM185A TMEM186 TMEM203 TMEM204 TMEM217 TMEM25 TMEM39A TMEM41B TMEM45B TMEM50A TMEM64 TMEM71 TMEM87A TMEM88 TMEM9 TMIGD2 TMPRSS5 TMT1A TNFAIP1 TNFRSF10D TNFRSF12A TNFRSF1A TNFRSF1B TNFRSF25 TNFSF14 TNIP2 TNK2 TNKS TNKS2 TNPO1 TNRC18 TNRC6C TOE1 TOMM22 TOMM40 TOP1 TOP1MT TOP2B TOX2 TP53AIP1 TP53BP2 TP53INP2 TPD52 TPO TPP2 TPRG1L TPST1 TRABD TRAF1 TRAF3 TRAF3IP3 TRAP1 TRAPPC10 TREML2 TRIM2 TRIM26 TRIM32 TRIM33 TRIM39 TRIM56 TRIM62 TRIM8 TRMT5 TRMU TRNAU1AP TRPC4AP TRPM4 TRPM6 TRPS1 TSC22D1 TSEN2 TSFM TSG101 TSHZ1 TSKS TSN TSPAN10 TSPAN2 TSPAN3 TSPAN8 TSPYL2 TSPYL5 TSTD2 TTC4 TTC9 TTF1 TTPAL TUBA3C TUBA3D TUBA4A TUBB2A TUBB3 TUBB6 TUBGCP2 TUBGCP5 TUFM TUSC2 TXNDC15 TXNDC17 TXNL4B TYW3 U2AF1 UAP1 UBAC2 UBASH3A UBE2B UBE2E3 UBE2N UBE2Q1 UBE2R2 UBE3A UBE4A UBIAD1 UBXN6 UCK1 UHMK1 ULBP2 ULK1 UNC119 UNC119B UNC13C UNC50 UNC5CL UNK UPF1 UPP1 USP1 USP11 USP12 USP14 USP16 USP19 USP20 USP24 USP25 USP35 USP39 USP44 USP51 USP9X UTP3 UTP6 VAC14 VAMP7 VAPB VAV3 VDAC1 VDAC2 VDAC3 VDR VEPH1 VEZF1 VEZT VHL VIPR1 VMA22 VPS11 VPS18 VPS33B VPS37B VPS37C VPS45 VPS4A VRK2 VWCE WASHC5 WDR1 WDR3 WDR37 WDR4 WDR6 WDR82 WDR91 WHR1 WIPF1 WIPI2 WIZ WNK4 WNT1 WNT10A WNT6 WNT7A WRN WTAP XPC XPNPEP1 XPO6 XRN2 YARS1 YBX1 YES1 YIPF5 YJU2B YTHDC1 YTHDF1 YWHAB YWHAQ ZAP70 ZBED1 ZBTB10 ZBTB16 ZBTB22 ZBTB3 ZBTB4 ZBTB44 ZBTB45 ZC3H8 ZC3HC1 ZCCHC10 ZCCHC14 ZCCHC17 ZCCHC9 ZCWPW1 ZDHHC18 ZDHHC20 ZDHHC5 ZDHHC7 ZFP36L2 ZFPM1 ZFYVE26 ZFYVE27 ZFYVE9 ZHX2 ZIK1 ZKSCAN3 ZKSCAN4 ZKSCAN5 ZMYM2 ZNF10 ZNF100 ZNF117 ZNF133 ZNF134 ZNF135 ZNF140 ZNF148 ZNF154 ZNF155 ZNF165 ZNF175 ZNF180 ZNF181 ZNF200 ZNF212 ZNF219 ZNF222 ZNF230 ZNF24 ZNF250 ZNF256 ZNF263 ZNF266 ZNF268 ZNF274 ZNF276 ZNF280B ZNF283 ZNF3 ZNF300 ZNF302 ZNF324 ZNF331 ZNF350 ZNF362 ZNF365 ZNF383 ZNF394 ZNF395 ZNF398 ZNF419 ZNF430 ZNF45 ZNF461 ZNF462 ZNF469 ZNF480 ZNF492 ZNF502 ZNF506 ZNF512B ZNF516 ZNF529 ZNF540 ZNF549 ZNF550 ZNF555 ZNF565 ZNF567 ZNF571 ZNF573 ZNF579 ZNF585B ZNF592 ZNF609 ZNF629 ZNF646 ZNF671 ZNF672 ZNF680 ZNF681 ZNF689 ZNF704 ZNF706 ZNF707 ZNF71 ZNF710 ZNF747 ZNF76 ZNF761 ZNF764 ZNF768 ZNF773 ZNF777 ZNF780B ZNF786 ZNF79 ZNF790 ZNF792 ZNF827 ZNF829 ZNF84 ZNF853 ZNF91 ZNRF3 ZSCAN16 ZSCAN18 ZSWIM6 ZSWIM7 ZUP1
Column: pone.0247713.s001.xlsx-DEGs-Unnamed_0
Caption: respectively. The analyses led to the identification of 70 DE-miRNAs and 2144 DEGs, respectively (**S1 Table**)  List of differentially expressed miRNAs and mRNAs.(XLSX)  Click here for additional data file

Genes (85): ABCA1 ADA AQP1 ARF1 ARHGAP12 ARIH2 BACH2 BBC3 BCL2L11 BMI1 BNIP3L CCND2 CCR7 CD38 CDKN1A CLTC CPNE3 CREBZF CXCR6 DDR1 DNPEP E2F3 ELAVL1 ETS1 FBXO31 FGF9 FOS GEMIN4 GRB10 HCN2 HCN4 HDAC7 HIF1A HIPK1 HIPK3 HK2 IGF1R IRAK1 JAK1 JUNB KIT KRAS MAP2K1 MAPK14 MAPK8 MCL1 MFN2 MMD MMP9 MTOR NCOA3 NFE2L2 NFKB1 NPAT NRIP1 NUP214 OSBPL8 PDCD4 PDE4D PIK3CD PLAG1 PRKAB1 PTPRO RAF1 RALA RB1CC1 SETD2 SIRT1 SMAD2 SREBF1 SREBF2 STAT3 STAT5A STAT6 STMN1 TCEAL1 TGFBR2 TRIM8 TRPS1 USP14 VDAC1 WNT1 ZBTB4 ZFYVE9 ZNRF3
Column: pone.0247713.s004.xlsx-Sheet3-Unnamed_1
Caption: the anti-oncogenic subnetwork generated between up-regulated miR-451a and down-regulated DCGs including CPNE3 and MMP-9 (**S4 Table**)  List of miRNAs and mRNAs in up-regulated DE-miRNAs/down-regulated DCGs (sheet 1), down-regulated DE-miRNAs/up-regulated DCGs (sheet 2), and down-regulated DE-miRNAs/down-regulated DCGs (sheet 3).(XLSX)  Click here for additional data file

Genes (1946): ACE ACO2 ACSL1 ACTG1 ACTR10 ADAMTS10 ADI1 ADIPOR1 ADNP ADORA2A ADPRH ADPRS ADSS2 AFG3L2 AHCTF1 AIRIM AK5 AKAP1 AKR1B1 AKT2 ALDOA ALG9 ALOX5AP AMBRA1 AMFR AMPD2 ANK3 ANKFY1 ANKHD1 ANKK1 ANKRA2 ANKRD11 ANKRD17 ANKRD35 ANKRD55 ANP32A AP3D1 AP3M1 APBB1 APEX1 ARAF ARAP2 ARF1 ARF6 ARFGAP3 ARFGEF1 ARHGAP12 ARHGAP4 ARHGEF4 ARHGEF7 ARID1A ARID5A ARIH2 ARL2BP ARL6 ARL6IP1 ARMCX2 ARMH1 ARPC2 ARRDC2 ARRDC5 ARSI ASAP1 ASB6 ASF1A ASTE1 ASXL1 ATAD2B ATG9A ATMIN ATP10B ATP1A1 ATP1A4 ATP2B1 ATP6V1E1 ATP8A2 ATXN2L AXIN1 B3GALT1 B3GALT6 B4GALT1 B4GALT4 B4GALT7 BAALC BAHD1 BAIAP3 BASP1 BAZ2A BBC3 BBS2 BCAM BCAS1 BCAS4 BCCIP BCDIN3D BCL10 BCL2L11 BCL3 BCL6 BCOR BDH2 BEST4 BET1 BEX1 BEX4 BIRC3 BLMH BLOC1S2 BMI1 BMP3 BMP8B BNIP3L BPTF BRD8 BRD9 BRI3 BSDC1 BTAF1 BTBD10 BTBD6 BTF3 BTF3L4 BTG1 BUD13 C11orf21 C11orf24 C11orf58 C14orf119 C18orf21 C19orf73 C1QTNF12 C1orf216 C1orf35 C1orf54 C4BPB C8orf33 C9orf78 CABIN1 CACNA1I CALM1 CALML6 CAMK1D CAMK2N1 CAMLG CAND2 CAP1 CAPN7 CAPS CASC3 CASKIN1 CASP3 CASP9 CCDC28A CCDC39 CCDC43 CCDC47 CCDC71 CCDC88A CCDC97 CCM2 CCND2 CCNI CCNT1 CCNY CCNYL1 CCPG1 CCR10 CCR2 CCR7 CCR9 CCT2 CCT3 CCT4 CD101 CD2 CD200 CD274 CD38 CD40LG CD48 CD59 CD6 CD7 CD81 CD83 CDC34 CDC37L1 CDC42EP5 CDH24 CDKL5 CDKN2C CDR2 CEACAM6 CEBPB CEBPG CEMIP2 CEMP1 CENPP CEP68 CEP72 CES2 CFP CGGBP1 CHAT CHCHD2 CHD1 CHD2 CHD7 CHERP CHI3L2 CHKA CHMP1B CHMP4B CHMP7 CHN1 CHN2 CHPF2 CHST14 CHSY1 CHURC1 CIAO2B CIB1 CISH CKAP4 CLC CLCN4 CLEC18B CLEC2B CLEC2D CLIP4 CLK2 CLK4 CLN3 CLTA CMPK1 CMTM6 CNBD1 CNDP1 CNFN CNNM3 CNNM4 CNOT6L CNOT7 CNOT8 CNPY4 CNTLN COL18A1 COL1A1 COL5A1 COL6A2 COL9A1 COMMD2 COMMD7 COMP COP1 COPS8 COQ6 COX6A2 COXFA4L3 CPLX2 CPSF2 CPT2 CREBZF CREG2 CREM CRK CRLF3 CRTC1 CRTC2 CRTC3 CRY1 CSE1L CSNK1A1 CSNK1D CSNK2A2 CST7 CSTF1 CSTF2 CSTF2T CTAG1A CTDP1 CTHRC1 CTNNAL1 CTR9 CTRL CTSF CTSS CTU2 CUL1 CUL4A CUL9 CUTC CXCR5 CXCR6 CXXC1 CXorf65 CYB5A CYB5B CYB5R3 CYREN CYSLTR1 CYTH1 CYTH2 CYTH4 DAAM1 DACT1 DACT2 DAZAP1 DAZAP2 DBH DBNDD2 DCAF11 DCAF12 DCAF5 DCHS1 DCP1A DCTD DCTN6 DDB2 DDI2 DDOST DDR1 DDX1 DDX21 DDX23 DDX24 DDX27 DDX28 DDX47 DDX50 DDX54 DEF6 DENND3 DENND4A DENND5A DENR DEPDC5 DEPDC7 DEXI DGCR2 DGKD DHCR7 DHRS3 DHX15 DHX32 DHX36 DHX37 DHX38 DHX9 DIS3 DIS3L2 DKC1 DLD DLGAP3 DLL1 DMAP1 DNAJA2 DNAJA3 DNAJB1 DNAJB12 DNAJB5 DNAJC18 DNAJC6 DNAJC8 DND1 DNPEP DNTTIP1 DOK5 DPEP2 DPH2 DPM1 DPP4 DPPA3 DSC1 DTNB DTNBP1 DTX3 DUSP11 DUSP16 DUSP2 DUSP5 DUSP8 DYNC1H1 DYNC1LI2 DYNLT3 DYRK4 E2F2 E2F3 E2F4 EAPP EARS2 EBNA1BP2 EBPL EDA EDAR EEF1AKMT2 EEF1D EEF2 EFCAB10 EFHC2 EFHD2 EFR3A EFTUD2 EGFL8 EGLN2 EHD4 EI24 EID3 EIF2B5 EIF3D EIF3F EIF3G EIF3J EIF4A1 EIF4G2 ELAC2 ELANE ELAVL1 ELK3 ELL ELMO2 EMD EMG1 EMILIN2 EML4 EMP1 ENO2 ENPP2 ENTPD1 ENTR1 EOLA2 EOMES EP400 EPB41L2 EPB41L4A EPCAM EPHB4 EPN2 EPOP EPOR EPPK1 EPS8 ERC2 ERCC3 ERCC5 ERLIN1 ERMN ESCO1 ESRP1 ETFA ETFDH ETS1 ETS2 ETV3 EVC EXOC1 EXOSC10 EXPH5 F5 F8A1 FAM107B FAM110A FAM153A FAM168B FAM169A FAM171A1 FAM184A FAM193B FAM241A FAM32A FAM3C FANK1 FARSB FASLG FBLN7 FBRSL1 FBXL3 FBXO11 FBXO21 FBXO31 FBXO33 FBXW2 FBXW4 FCER1A FCRLB FEM1A FEN1 FEZF2 FGF3 FGFBP3 FHIP1B FHIP2A FHIP2B FHIT FICD FKRP FMNL1 FN3KRP FNBP4 FOS FOSL2 FOXJ2 FOXJ3 FOXK1 FOXK2 FOXN3 FOXO1 FOXQ1 FRAT2 FTHL17 FUBP3 FURIN FUS FUT5 FYCO1 FYN FYRD1 FYTTD1 FZD6 FZD8 GABARAPL1 GADD45A GALNT12 GALR3 GAMT GAPVD1 GAR1 GBF1 GCA GCDH GCOM1 GEMIN4 GET1 GFI1 GFOD1 GGA1 GGA3 GGT6 GIMAP1 GIMAP5 GIMAP7 GIN1 GJB6 GKAP1 GLCCI1 GLI4 GLIPR1 GLOD4 GLTP GLUD2 GMCL1 GMEB1 GMEB2 GMIP GNA15 GNAI1 GNAQ GNAS GNL1 GNL3 GNPDA1 GOLGA1 GOLGA6L1 GOLGA7 GOLGA8A GOLGB1 GOLIM4 GPA33 GPATCH3 GPATCH4 GPN1 GPR132 GPR150 GPR153 GPR157 GPR160 GPRASP1 GPX1 GPX7 GRAMD1A GRAMD2B GRAP GRAP2 GRB10 GRB2 GRIN2C GRIN2D GRK5 GRK6 GRPEL2 GSK3A GSTM2 GSTM3 GTF2E1 GTF2F1 GTF2IRD2 GTF3C1 GTF3C5 GTPBP1 GTPBP10 GTPBP4 GTPBP6 GTSF1 GUK1 GZMA GZMK GZMM H2AX H3-3B H3C11 H3C15 HARS2 HAUS3 HBA2 HBB HBD HCN2 HCN4 HDAC7 HDAC9 HEBP1 HECA HEG1 HERC1 HES1 HES7 HIC2 HIF1A HINFP HIP1R HIPK1 HIPK2 HIPK3 HIRA HJURP HK2 HLA-B HLA-E HLF HMCN1 HMG20A HNRNPC HNRNPH2 HNRNPH3 HNRNPM HNRNPUL1 HOOK1 HOOK2 HOXA3 HPGDS HPS4 HPSE2 HS2ST1 HSBP1 HSBP1L1 HSD17B11 HSPA1A HSPA8 HTATSF1 HTT HYI IARS1 IDI1 IDI2 IFI44 IFI44L IFIH1 IFITM5 IFNAR1 IFNGR1 IFT57 IGF1R IGF2R IGLL1 IGSF22 IK IKZF2 IL10RB IL18RAP IL21R IL27RA IL2RB IL4I1 IL4R IL7 ILF3 ILRUN IMMT IMP4 IMPACT INO80 INPP5A INPP5K INSIG2 INTS5 INTS6 IPO4 IPO9 IPPK IQCN IRAK1 IRF1 IRF2BP1 IRF2BP2 ITGAE ITGAV ITK ITPR3 ITPRIP IVNS1ABP JAK1 JAM3 JMJD6 JMJD7 JUN JUNB JUND KAT2A KAT5 KBTBD11 KBTBD2 KCNG3 KCNH5 KCNQ1 KCNS3 KCTD10 KCTD2 KCTD20 KCTD3 KCTD5 KCTD8 KDELR2 KDM1A KDM2B KDM3A KDM5B KDM5C KDM6B KEAP1 KHNYN KIF14 KIF19 KIF21A KIF21B KIF22 KIF2A KIFAP3 KIT KLC3 KLF10 KLF16 KLF3 KLF5 KLF9 KLHDC10 KLHDC2 KLHDC7B KLHDC9 KLHL20 KLHL24 KLHL25 KLHL26 KLHL34 KLHL36 KLHL5 KLRB1 KLRG1 KNTC1 KPNA6 KRAS KRR1 KRT10 KRT2 KRT72 KRTAP4-1 KRTAP5-8 KTN1 LAGE3 LAIR1 LAMP1 LAMP3 LAPTM4A LAPTM4B LARS2 LAS1L LAYN LCE5A LCN2 LDHA LEMD2 LEO1 LEPROTL1 LGMN LHFPL3 LIG1 LIMD2 LIMS2 LIMS3 LINGO1 LMAN1 LMAN2 LMBR1L LMCD1 LONP1 LONP2 LONRF1 LPAR6 LRIG1 LRPAP1 LRRC70 LRRFIP1 LRRN3 LRWD1 LSM14B LSR LTA4H LTAP1 LTB LTBP3 LTF LUC7L2 LYN LYPD3 LYSMD1 LYSMD2 LYSMD3 LZTS1 MAB21L2 MACIR MACO1 MADD MAEA MAF MAFF MAFG MAFK MAGI1 MAN1A1 MAN1C1 MAN2A1 MAN2B1 MAN2C1 MANBA MANF MAP1LC3C MAP2K1 MAP2K3 MAP3K5 MAP3K8 MAP4K4 MAP7D1 MAP9 MAPK14 MAPK7 MAPK8 MAPK8IP2 MAPKAPK2 MARF1 MAST4 MAT2A MAT2B MATK MAX MCL1 MCM6 MCM7 MCTP2 MDC1 MECP2 MED1 MED10 MED12 MED13L MED23 MED28 MED29 MED31 MED4 MEPCE MESD METRNL METTL1 METTL6 METTL9 MEX3B MFAP1 MFHAS1 MFN2 MFNG MGAT1 MGRN1 MID2 MLF2 MLYCD MMAB MMD MMP9 MOAP1 MOCOS MON2 MORC2 MOV10 MPP1 MPP2 MPP7 MR1 MRFAP1 MRFAP1L1 MRGPRF MRPL14 MRPL16 MRPL22 MRPL38 MRPL46 MRPL9 MRPS18A MRPS18B MRPS25 MRPS9 MRS2 MRTFA MRTO4 MSC MSL3 MSRB2 MTF1 MTMR14 MTMR3 MTOR MTR MTREX MUC7 MVD MX1 MXI1 MYBBP1A MYH3 MYH8 MYO16 MYO1E MYO7A MYPOP N4BP3 NACC2 NAGK NANOG NAP1L2 NARF NAT10 NAT9 NBPF1 NBPF14 NBPF15 NBPF3 NCOA1 NCOA2 NCOA3 NDRG1 NDST2 NDUFS3 NDUFV2 NEFM NEIL1 NELL2 NET1 NEURL4 NEUROG3 NFATC1 NFE2L1 NFE2L2 NFKB1 NFKB2 NFKBIA NFRKB NHSL3 NIBAN2 NINJ2 NKAP NKAPD1 NKX2-8 NKX3-1 NLGN2 NLRP1 NLRP3 NME4 NMNAT3 NOC3L NOG NOL9 NONO NOP16 NOP2 NOP53 NOSIP NOTCH2 NPAT NPC2 NR1H2 NR2C1 NR3C2 NR4A1 NR6A1 NRBP1 NRIP1 NRN1L NSMAF NSUN2 NT5E NUCKS1 NUDC NUDCD1 NUDT21 NUMA1 NUP107 NUP133 NUP214 NUP35 NUP50 NUP54 NUP62 NUP98 NXT1 OAS1 OASL OBSCN OCIAD1 OCIAD2 OCRL ODC1 OGFR OPA1 OPA3 OPTN ORAI1 ORAI2 ORM1 OSBP OSBPL8 OSR2 OTULINL OVGP1 OXNAD1 P2RY10 P2RY8 PACSIN2 PAEP PAFAH1B1 PAFAH2 PAG1 PAIP2 PAK2 PAOX PARM1 PARP10 PARP11 PARP6 PARVG PATL1 PATZ1 PBX4 PBXIP1 PCBP1 PCDH8 PCDHGC4 PCSK5 PCTP PDCD4 PDCD6IP PDE2A PDE4D PDE6B PDE8B PDE9A PDGFB PDK3 PDPK1 PDSS1 PDXDC1 PDZD7 PELI2 PELI3 PER1 PER2 PFAS PFKFB3 PGAP1 PGRMC2 PHACTR4 PHB2 PHF1 PHF10 PHF8 PHLDB2 PHLDB3 PHOX2A PHRF1 PIAS1 PIAS2 PIGB PIGT PIGY PIK3C2B PIK3CD PIK3IP1 PIK3R4 PILRA PIM1 PIM3 PINK1 PIP4P1 PIP4P2 PIP5K1A PISD PITPNC1 PITRM1 PKIG PKN2 PKP2 PLAAT3 PLAC8 PLAG1 PLCL1 PLEKHA1 PLEKHA7 PLEKHB2 PLEKHF1 PLEKHG2 PLEKHM1 PLEKHM2 PLEKHO1 PLIN2 PLK3 PLRG1 PLSCR1 PLSCR3 PLXDC1 PLXND1 PMAIP1 PMEPA1 PMM2 PMPCB PNMA1 PNO1 PNPLA4 PNRC2 POF1B POFUT2 POLA2 POLDIP3 POLE3 POLR2B POLR2K POLR3E POLR3F POM121 POMC POMP PON2 POR POU2AF1 POU2F2 POU6F1 PPAN PPFIBP1 PPP1R10 PPP1R16B PPP2CB PPP2R2B PPP2R5C PPP3CA PPRC1 PPWD1 PRAP1 PRKAB1 PRKAR1A PRKAR2A PRKD3 PRMT2 PRMT5 PRMT6 PRNP PRPF31 PRPF4 PRPF40A PRPF6 PRPF8 PRR3 PRR5 PRR7 PRRT3 PSAP PSMB5 PSMC1 PSMC6 PSMD10 PSMD3 PSMD5 PSMD6 PSMD7 PSME1 PSME4 PTAR1 PTCD1 PTGER3 PTGES3 PTPRN2 PTPRO PTTG1IP PURA PUS1 PWP1 PWP2 PWWP2B PXN PYGO2 QRICH1 QRSL1 RAB11FIP4 RAB22A RAB30 RAB33A RAB34 RAB35 RAB43 RAB5C RAB7B RAB8B RAB9A RABEP1 RABGGTB RABIF RAD17 RADX RAET1E RAF1 RAI1 RALA RANBP1 RANBP2 RARA RARS1 RASA4 RASGEF1A RASGRP2 RASSF3 RAX2 RB1CC1 RBM12 RBM15B RBM23 RBM26 RBM3 RBM38 RBMX RBP2 RC3H2 RCHY1 RCOR2 REEP3 RELA RELB RELL1 REPIN1 RERE RETREG1 RETREG2 REV1 RFT1 RFTN1 RFX2 RGPD1 RGPD5 RGS10 RGS13 RGS16 RHBDD2 RHEB RHOF RHOG RHOXF1 RIC3 RIC8A RIGI RILPL2 RIN3 RINT1 RIOX2 RIPK1 RIPK2 RIPOR1 RLIM RNASEH2C RNF103 RNF11 RNF114 RNF115 RNF126 RNF130 RNF145 RNF146 RNF149 RNF185 RNF20 RNF220 RNF25 RNF40 RNF41 RNF7 RNH1 RNPS1 RPA1 RPAIN RPGR RPIA RPL27A RPP38 RPS3 RPS6KA2 RPS6KB1 RRAGA RRAGC RRAGD RRM1 RRP1 RRP8 RSF1 RSL1D1 RTKN2 RTL6 RTL8A RTRAF RUFY1 RUNDC1 RUNX2 RXRB RYBP S1PR5 SACK1F SAFB2 SAMD3 SAMM50 SAMSN1 SAP18 SAR1A SART1 SAT2 SATB1 SBF2 SCML1 SCRN1 SCYL2 SDCBP2 SDHA SDHAF2 SDHB SEC14L2 SEC16A SEC23B SEC62 SECISBP2 SEH1L SELENOT SEMA4C SENP2 SENP3 SERBP1 SERP1 SERPINB1 SERPINB6 SERPINB9 SERPINC1 SESN2 SESN3 SETD1B SETD2 SETD5 SETD6 SETDB1 SETX SF3A1 SF3B1 SF3B2 SFMBT2 SFXN1 SGSH SGTA SH2D1A SH3BP5 SH3BP5L SH3PXD2A SH3TC1 SHC1 SHF SHOC2 SIDT2 SIK1 SIK3 SIN3B SIPA1 SIRT1 SKAP2 SKI SKIL SKP2 SLA SLA2 SLAMF1 SLAMF7 SLBP SLC12A7 SLC16A3 SLC16A5 SLC1A1 SLC22A23 SLC25A28 SLC25A4 SLC25A44 SLC26A11 SLC2A3 SLC30A5 SLC35A1 SLC36A4 SLC37A1 SLC39A13 SLC39A8 SLC3A1 SLC40A1 SLC41A3 SLC43A2 SLC49A4 SLC5A2 SLC66A2 SLC6A11 SLC7A5 SLC7A6 SLC9A5 SLC9A8 SLCO3A1 SLCO4A1 SLFN11 SLU7 SMAD2 SMAD7 SMARCC2 SMC3 SMCHD1 SMN1 SMNDC1 SMPD1 SMURF2 SNAI3 SNAPC1 SNIP1 SNN SNPH SNRNP200 SNRNP70 SNRPA1 SNRPD3 SNTA1 SNTB1 SNX18 SNX9 SOAT1 SON SORCS3 SOS2 SOX1 SOX3 SPAG4 SPART SPEM2 SPG7 SPHK2 SPINK2 SPINT2 SPOCK2 SQSTM1 SRCAP SREBF1 SREBF2 SRI SRP68 SRRD SRRM2 SRRT SS18 SSBP2 SSH3 SSR2 ST3GAL1 ST3GAL5 ST6GALNAC1 STAG2 STAG3 STAP1 STARD3NL STARD4 STARD7 STAT3 STAT4 STAT5A STAT6 STAU1 STING1 STIP1 STK17A STK38 STK38L STMN1 STOM STRADA STRAP STT3A STX17 STX1A SUPT16H SUPT5H SUPV3L1 SURF6 SYAP1 SYCE2 SYF2 SYT4 SYTL2 SYTL3 TACC1 TACC3 TADA2B TAF1 TAF1A TAF1C TAF1L TAF2 TAF4B TAF6 TAF9B TAFA2 TAFA3 TAMALIN TAP1 TARBP1 TARDBP TARS3 TATDN1 TAX1BP1 TBC1D10B TBC1D13 TBC1D14 TBC1D15 TBC1D20 TBC1D3F TBC1D4 TBCC TBCD TBL1X TBL1Y TBL2 TBX21 TCAP TCEA3 TCEAL1 TCEAL5 TCEAL6 TCEAL8 TCEANC TCERG1 TCERG1L TCF20 TCF7 TCP1 TCTN3 TDG TDRD7 TECR TEDDM1 TENT4B TENT5A TERF2 TES TEX2 TGFB1 TGFBR2 TGFBR3 TGFBRAP1 TGIF1 TGIF2 TGM1 THAP11 THBS4 THOC3 THOP1 THYN1 TIAM2 TIFA TIGD5 TIMM13 TIMM22 TIMM44 TIMP1 TIPARP TJAP1 TJP2 TLE2 TLE3 TLNRD1 TLR1 TM2D2 TM2D3 TM6SF2 TM7SF2 TMBIM1 TMED1 TMED8 TMEM121 TMEM128 TMEM158 TMEM170B TMEM175 TMEM177 TMEM18 TMEM184B TMEM184C TMEM185A TMEM186 TMEM203 TMEM204 TMEM217 TMEM25 TMEM39A TMEM41B TMEM45B TMEM50A TMEM64 TMEM71 TMEM87A TMEM88 TMEM9 TMIGD2 TMPRSS5 TMT1A TNFAIP1 TNFRSF10D TNFRSF12A TNFRSF1A TNFRSF1B TNFRSF25 TNFSF14 TNIP2 TNK2 TNKS TNKS2 TNPO1 TNRC18 TNRC6C TOE1 TOMM22 TOMM40 TOP1 TOP1MT TOP2B TOX2 TP53AIP1 TP53BP2 TP53INP2 TPD52 TPO TPP2 TPRG1L TPST1 TRABD TRAF1 TRAF3 TRAF3IP3 TRAP1 TRAPPC10 TRIM2 TRIM26 TRIM32 TRIM33 TRIM39 TRIM56 TRIM62 TRIM8 TRMT5 TRMU TRNAU1AP TRPC4AP TRPM4 TRPS1 TSC22D1 TSEN2 TSFM TSG101 TSHZ1 TSKS TSN TSPAN10 TSPAN2 TSPAN3 TSPAN8 TSPYL2 TSTD2 TTC4 TTC9 TTF1 TTPAL TUBA3C TUBA3D TUBA4A TUBB2A TUBB3 TUBB6 TUBGCP2 TUBGCP5 TUFM TUSC2 TXNDC15 TXNDC17 TXNL4B TYW3 U2AF1 UAP1 UBAC2 UBASH3A UBE2B UBE2E3 UBE2N UBE2Q1 UBE2R2 UBE3A UBE4A UBIAD1 UBXN6 UCK1 UHMK1 ULBP2 ULK1 UNC119 UNC119B UNC13C UNC50 UNC5CL UNK UPF1 UPP1 USP1 USP11 USP12 USP14 USP16 USP19 USP20 USP24 USP25 USP35 USP39 USP44 USP51 USP9X UTP3 UTP6 VAC14 VAMP7 VAPB VAV3 VDAC1 VDAC2 VDAC3 VDR VEPH1 VEZF1 VEZT VHL VIPR1 VMA22 VPS11 VPS18 VPS33B VPS37B VPS37C VPS45 VPS4A VRK2 VWCE WASHC5 WDR1 WDR3 WDR37 WDR4 WDR6 WDR82 WDR91 WHR1 WIPF1 WIPI2 WIZ WNK4 WNT1 WNT10A WNT6 WNT7A WRN WTAP XPC XPNPEP1 XPO6 XRN2 YARS1 YBX1 YIPF5 YJU2B YTHDC1 YTHDF1 YWHAB YWHAQ ZAP70 ZBED1 ZBTB10 ZBTB16 ZBTB22 ZBTB3 ZBTB4 ZBTB44 ZBTB45 ZC3H8 ZC3HC1 ZCCHC10 ZCCHC14 ZCCHC17 ZCCHC9 ZCWPW1 ZDHHC18 ZDHHC20 ZDHHC5 ZDHHC7 ZFP36L2 ZFPM1 ZFYVE26 ZFYVE27 ZFYVE9 ZHX2 ZIK1 ZKSCAN3 ZKSCAN4 ZKSCAN5 ZMYM2 ZNF10 ZNF100 ZNF117 ZNF133 ZNF134 ZNF135 ZNF140 ZNF148 ZNF154 ZNF155 ZNF165 ZNF175 ZNF180 ZNF181 ZNF200 ZNF212 ZNF219 ZNF222 ZNF230 ZNF24 ZNF250 ZNF263 ZNF266 ZNF268 ZNF274 ZNF276 ZNF280B ZNF283 ZNF3 ZNF300 ZNF302 ZNF324 ZNF331 ZNF350 ZNF362 ZNF365 ZNF383 ZNF394 ZNF395 ZNF398 ZNF419 ZNF430 ZNF45 ZNF461 ZNF469 ZNF480 ZNF492 ZNF502 ZNF506 ZNF512B ZNF516 ZNF529 ZNF540 ZNF549 ZNF550 ZNF555 ZNF565 ZNF567 ZNF571 ZNF573 ZNF579 ZNF585B ZNF592 ZNF609 ZNF629 ZNF646 ZNF671 ZNF672 ZNF680 ZNF681 ZNF689 ZNF704 ZNF706 ZNF707 ZNF71 ZNF710 ZNF747 ZNF76 ZNF761 ZNF764 ZNF768 ZNF773 ZNF777 ZNF780B ZNF786 ZNF79 ZNF790 ZNF792 ZNF827 ZNF829 ZNF84 ZNF853 ZNF91 ZNRF3 ZSCAN16 ZSCAN18 ZSWIM6 ZSWIM7 ZUP1
Column: pone.0247713.s003.xlsx-DCLs-Unnamed_0
Caption: determine DCGs. Aa a result, a total of 77921 differentially co-expressed links were found (**S3 Table**)  List of DCLs (sheet 1), DCGs (sheet 2), miRNA-DCGs (sheet 3).The downregulated miRNAs are specified by blue color and up-regulated miRNAs are specified by red color.(XLSX)  Click here for additional data file

Paper: PMC7906381 (part 1 of 2)
